Paper: PMC6707004
Gene lists read by software from the paper's tables and supplementary files (Rummagene). Names were converted to human gene symbols, whatever the organism studied; row order is not kept.

Column: fonc-09-00746.nxml--Unnamed_0
Caption: Subgroup analyses are included in **Table 2**  Subgroup analysis of the correlations between osteopontin and MMPs (matrix metalloproteinases), uPA (urokinase-type plasminogen activator), interleukin (IL), CXCL (chemokine (C-X-C motif) ligand), and CCL (Chemokine (C-C motif) ligand) in normal human breast tissue in vivoMMP-1MMP-2MMP-3MMP-7MMP-9MMP-12uPAIL-6CXCL1CXCL8CXCL9CXCL10CXCL11CCL2CCL5VEGF
Genes (14): CCL2, CCL5, CXCL1, CXCL10, CXCL11, CXCL8, CXCL9, IL6, MMP12, MMP2, MMP3, MMP7, MMP9, VEGFA
